Gene lists read by software from the paper's tables and supplementary files (Rummagene). Names were converted to human gene symbols, whatever the organism studied; row order is not kept.

Genes (49): ACLY, ALDOC, APOL1, AR, ARL4C, CACNA1S, CCDC80, CKS1B, COLGALT1, COLQ, CPZ, CRYBG1, CYP46A1, CYTH4, DDIT4, DTX3L, EHF, FSTL5, G0S2, GZMB, HDHD5, HES1, LECT2, LGALS3BP, MAB21L2, MAP6D1, MIEN1, MOGAT2, NIPAL4, PAMR1, PLAU, PLTP, PPP1R14A, PTGS2, RASAL3, RPL31, SERPINB9, SLC1A4, SLC1A6, SLC25A48, SLC4A4, SOX9, SPEG, TENT5A, TF, TIMD4, TLR8, XPNPEP2, ZAP70
Column: DataSheet1.docx-1-Human_gene_protein
Caption: Click here for additional data file

Genes (106): ACOT13, ACSF2, ALOX5AP, ANXA3, BACH2, BAG2, C7, C9, CAMK1, CCDC149, CDH4, CERT1, CLU, CRB2, CRY1, DDIT3, DDIT4, DEPTOR, DIO3, DTX4, EBP, ELK1, ENC1, ERCC5, ERO1A, FABP1, FABP12, FASN, FEN1, FGFRL1, FILIP1L, FKBP7, FOXK2, FOXO4, GADD45A, GLDC, GLYAT, GPA33, GPX7, GRIA3, HMCES, IGDCC4, IGF1, IGFBP1, IL1R2, IRS4, KLF11, KLF12, KLF13, KREMEN1, LIMA1, LMNA, LPIN1, LPIN2, LRR1, LSP1, MAFB, MAFK, MAP2K1, MFHAS1, MKNK2, MOGAT2, MYO1D, N4BP3, NACC2, NAT1, NOCT, NR1D2, NR3C1, PACS2, PDGFD, PELI1, PPIB, PPP1R16B, PPTC7, PZP, RAPGEF5, RNF19A, RPA2, RPL31, SACK1C, SAMD4A, SH3GL3, SIK2, SLC25A25, SLC38A4, SLC39A2, SLC9A7, SOAT1, SOAT2, STK17A, STK35, SYTL1, TLE3, TLR8, TMEM71, TNC, TNS3, TOR3A, TPH1, TPTE2, TTBK2, VMP1, ZBTB21, ZMIZ1, ZSWIM6
Column: DataSheet1.docx-2-Human_gene_protein
Caption: Click here for additional data file

Genes (5): MATCAP2, MOGAT2, NOCT, SPON2, STK35
Column: DataSheet1.docx-3-Human_gene_protein
Caption: Click here for additional data file

Genes (99): ACAP3, ADAM9, ADAMTSL3, ALDH16A1, ANAPC13, ANK1, ANKRD52, APOB, ARID3B, ATP5IF1, BMPER, CACNA1D, CCDC34, CLCN4, CLCN5, CYGB, DACT2, EGR1, EIF2AK2, ERGIC1, FILIP1, FN1, FOSL1, FURIN, GCNA, GFER, GGACT, GNG11, GPATCH11, GPR34, GRAMD2A, GSTP1, H6PD, HDDC3, HECTD4, HERC6, HTR3D, HYDIN, IFI6, IGDCC4, ISG15, KCNG2, LECT2, MOGAT2, MRPS7, MSMO1, MYO15A, MYRFL, NACC1, NCEH1, NFIB, NPAT, NR1D2, OCSTAMP, ONECUT1, PLD4, POLE3, PTPDC1, RASGEF1B, RBBP8, RYR1, SH2D1B, SHANK2, SHLD2, SLC16A5, SLC1A6, SLC25A22, SLC25A44, SLC47A2, SLC4A10, SMN2, SPATA1, ST3GAL5, STK35, STXBP5L, SUOX, SYNE1, SYT10, SZT2, TASOR2, TET3, TGM3, THRA, TMA16, TMEM120B, TMEM65, TMEM86B, TNFRSF11B, TOGARAM1, TP53INP2, TRIM32, TUBA4A, UBE2D3, UGT1A8, VPS13B, XPNPEP2, ZBTB20, ZBTB22, ZNFX1
Column: DataSheet1.docx-4-Human_gene_protein
Caption: Click here for additional data file

Genes (39): AACS, ACACA, ACACB, ACLY, AGPAT2, AIF1, ALOX5AP, APOA1, APOE, ASNS, ASPA, ATP1A3, BKGD, C3, CIDEB, DMTN, EAPP, ENOPH1, GGH, GNPNAT1, GPA33, H2AC21, H6PD, IRF9, LRP6, MORC3, MXRA8, PCNA, RNF14, RPS13, RPS18, SOS2, SYK, TECR, TMED1, TNPO2, TSLIG3A, TXNDC5, UBE2D1
Column: DataSheet1.docx-5-Human_gene_protein
Caption: Click here for additional data file

Genes (37): ATP1A3, ATP2A3, CCDC50, CROT, CSRP1, DIDO1, DNAJC5, FABP1, FTMT, GGH, GLUL, GTF2E2, HMCN2, IQSEC2, ISG15, LECT2, NFYB, NUDT9, PGM5, PRKDC, PRPF4, RPL38, RPS15, RPS6KB2, SAMHD1, SERPINB9, SLC38A3, STEAP4, TBC1D9B, TMBIM6, TMEFF2, TMEM160, TRIM2, TRIM35, UCHL1, VPS33B, YWHAG
Column: DataSheet1.docx-6-Human_gene_protein
Caption: Click here for additional data file

Genes (22): AIF1, ARMC8, BECN2, C9, CACNA2D1, CKM, CPTP, DNAJC5, ENOPH1, FBXO2, GCSH, GYS2, HSPB8, KRT76, LACTB2, MYH13, NOL8, NUDT9, PKP3, RXRB, SLC25A22, STEAP4
Column: DataSheet1.docx-7-Human_gene_protein
Caption: Click here for additional data file

Genes (64): APOA1, APOB, ARHGAP29, ATP1A3, ATP2A3, BAG2, BCKDK, BPHL, C9, CA1, CACNA2D1, CASP3, CKM, CLEC3B, CLIC2, DLGAP4, FABP1, FABP7, FBXO2, FCGRT, FUOM, GIMAP1, HBG1, HDAC10, IQSEC2, LAMTOR3, LECT2, LGALS1, MAP3K5, ME2, MXRA8, MYOF, NUDT9, PDZD8, PKP3, R3HDM1, RAB6C, RPL13, RPL14, RPL27A, RPL34, RPL36, RPL38, RPL4, RPS15, RPS17, RPS29, RPS3A, SAMHD1, SCCPDH, SDR16C5, SERPINA10, SERPINF2, SLC25A22, SLC38A3, SLC4A1, STX8, SYNE1, TFDP1, TMBIM6, TTC32, VTN, YIPF1, ZNF346
Column: DataSheet1.docx-8-Human_gene_protein
Caption: Click here for additional data file

Paper: PMC10073473
